Paper: PMC12501978
Gene lists read by software from the paper's tables and supplementary files (Rummagene). Names were converted to human gene symbols, whatever the organism studied; row order is not kept.

Column: ddae179.nxml-Table_1-Genes
Genes (12): ACAA1, ATG7, CCNF, GBA1, OPTN, PFN1, PINK1, PRKN, SQSTM1, TBK1, UBQLN2, VPS35
